Paper: PMC7593091
Gene lists read by software from the paper's tables and supplementary files (Rummagene). Names were converted to human gene symbols, whatever the organism studied; row order is not kept.

Column: elife-58075-supp2.docx-0-Gene
Caption: and GAPDH as a reference gene (Peffers et al., 2013; Taylor et al., 2009; **Supplementary file 2**)  Gene primer sequences used in relative mRNA expression analysis
Genes (10): FMOD, COL1A2, GAPDH, COMP, RPS20, TGFB1, DCN, COL1A1, BGN, COL3A1

Column: elife-58075-supp4.docx-0-Collagens
Caption: two phases being structurally distinct, they had 14 collagens and 11 proteoglycans in common (**Supplementary file 4**)  Collagens and proteoglycans identified in SDFT IFM and fascicle
Genes (23): COL4A3, COL4A1, COL12A1, COL4A6, COL17A1, COL21A1, COL3A1, COL6A2, COL14A1, COL2A1, COL8A1, COL28A1, COL11A1, COL5A1, COL1A2, COL5A2, COL1A1, COL4A2, COL6A1, COL5A3, COL6A3, COL15A1, COL18A1

Column: elife-58075-supp4.docx-0-Proteoglycans
Caption: two phases being structurally distinct, they had 14 collagens and 11 proteoglycans in common (**Supplementary file 4**)  Collagens and proteoglycans identified in SDFT IFM and fascicle
Genes (13): HAPLN1, PRELP, OGN, VCAN, DCN, FMOD, ACAN, HSPG2, ASPN, LUM, KERA, BGN, CHAD

Column: elife-58075-supp5.docx-0-Correlation_coeff_P_value
Caption: correlation of proteoglycans DCN, LUM, OGN, PRELP, and COL3A1 and force at yield point (**Supplementary file 5**)  Correlation analysis of IFM protein abundance and mechanical properties across development
Genes (27): COL6A3, COL4A1, ADIPOQ, S100A4, ASPN, COL4A2, ANXA4, COL1A2, HSPG2, KERA, LAMB2, COL5A2, FGB, COL6A2, FN1, FGG, FMOD, COL14A1, LUM, NID1, COL21A1, LAMC1, BGN, FBN1, COL2A1, COL6A1, FBLN5

Column: elife-58075.nxml--Protein; elife-58075-table1-data1.xlsx-Sheet1-Fascicle_matrisome_proteins_intensity
Caption: reduced through development, with minimal changes following the initiation of loading (Tables 1 and **2**)  Fascicle differentially abundant matrisome and matrisome-associated proteins through development organised by highest mean condition (p<0.05, fold change ≥2).Proteins are arranged into colour-coded divisions and categories. Bar graphs on the right profile the relative abundance of each protein at each development stage, a foetus, b 0 days, c 0–1 month, d 3–6 months, e 1–2 years, with the development age reporting the highest mean protein level also specifiedCOL11A1DCNFMODKERAPCOLCESERPINF1ANXA1ANXA2ANXA5LGALS1COL12A1COL3A1PRELPCOMPFN1
Genes (15): PRELP, PCOLCE, LGALS1, SERPINF1, COL12A1, DCN, ANXA2, FMOD, ANXA5, COL11A1, ANXA1, COMP, KERA, COL3A1, FN1

Column: elife-58075-table1-data1.xlsx-Sheet1-IFM_matrisome_proteins_intensity
Caption: IFM and fascicle matrisome proteins intensity
Genes (36): COL3A1, COL14A1, ASPN, TGFBI, S100A4, BGN, COMP, FGB, OGN, COL6A1, PRELP, HSPG2, FBLN5, DCN, FMOD, COL6A3, NID1, SERPINH1, LAMB2, COL6A2, DPT, COL2A1, FN1, ADIPOQ, COL21A1, FGG, FBN1, KERA, COL5A2, COL4A2, COL4A1, COL1A2, COL5A1, ANXA4, LAMC1, LUM
